Source: Rummagene, which extracts columns of genes from supplementary tables. Genes are given as human symbols even where the study used another organism, and not in the table's order.

Genes (59): ABCA1, ABCB11, ABCG5, ABCG8, ADH1B, ALDH2, ANGPTL3, ANGPTL4, APOA1, APOA2, APOA4, APOB, APOC1, APOC2, APOC3, APOE, APOH, CD36, CETP, CYP27A1, CYP7A1, FADS1, FADS2, FADS3, IRF2BP2, KPNB1, LCAT, LDLR, LDLRAP1, LIPA, LIPC, LIPG, LPA, LPIN3, LPL, LRP1, LRP2, LRPAP1, MYLIP, NCEH1, NPC1, NPC2, OSBPL5, PCSK9, PLTP, PPARG, SCARB1, SOAT1, SOAT2, SORT1, STAR, STARD3, TNKS, TSPO, VAPA, VAPB, VDAC1, VDAC2, VDAC3
Column: NIHMS1624889-supplement-1624889_Supp_Tab1-10.xlsx-S4_LDL_known_genes-geneid; NIHMS1624889-supplement-1624889_Supp_Tab1-10.xlsx-S4_LDL_known_genes-genename
Caption: number of iGenes, 10,527, was substantially higher with the application of JTI (Fig. 2a, **Supplementary Table 1**)

Genes (559): ABCB1, ABCC4, ABCF1, ABHD12, ABHD8, ABO, ABT1, ACP6, ADCY4, ADGRL2, ADH1B, ADHFE1, ADPRH, ADTRP, AGER, AGPAT1, AHNAK, ALDH16A1, ALDH18A1, ALDH1A2, ALDH6A1, ALLC, AMIGO1, ANGPTL3, ANO7, AP1G1, APBB1IP, APOC2, APOE, ARFRP1, ARHGAP1, ARHGAP10, ARID1A, ASAP3, ASB4, ATG4C, ATP13A1, ATP1B2, ATP5MC1, ATXN7L2, BBOF1, BCAM, BCL2L12, BEST1, BLOC1S2, BMPR2, BRI3, BRWD1, BTBD19, BTN2A2, BUD13, BUD31, C10orf88, C11orf68, C12orf43, C1orf115, C2CD4A, C3orf38, C4A, C6orf163, CACNB2, CALD1, CALM3, CAMK2N2, CAMTA1, CARF, CARM1, CCAR1, CCDC157, CCDC92, CCER2, CCNJ, CCNT2, CD164, CD40, CDC37L1, CDKN2D, CEACAM19, CEACAM20, CELSR2, CERT1, CETP, CFDP1, CHAF1A, CLDN15, CLDN23, CLEC1A, CLIC1, CLPS, CMSS1, CMTM6, CNIH4, CNPY3, CNPY4, COLEC11, COMMD7, COMTD1, COQ8A, COX11, COX16, CPLANE2, CPN1, CPNE1, CPNE3, CRACR2B, CSGALNACT1, CSNK1G3, CSTA, CTDNEP1, CTSF, CTSH, CWF19L1, CYB561D1, CYB561D2, CYB5R5, CYP2A6, CYP2B6, CYP4F12, DAGLB, DALRD3, DBP, DCPS, DDR1, DDX39B, DDX56, DHX37, DIDO1, DMAC2, DMTN, DMWD, DNAH11, DNM2, DOK7, DOP1B, DPP3, DSE, DUSP14, EDEM3, EFCAB13, EFEMP2, EHMT2, EIF1AD, EIF2B2, ELOC, EMILIN3, ENG, ENTR1, EPHA2, ERCC1, ERCC2, EVI2A, EVI5, FAAP20, FADS1, FADS3, FAM117B, FAM131A, FAM135A, FAM186A, FAM20A, FAM76A, FBF1, FBRSL1, FCGR2B, FCGRT, FES, FGF17, FHIP2B, FKRP, FLOT1, FMO2, FOXA3, FOXD4L1, FOXN4, FRK, FSD1, FURIN, GAB2, GALK1, GAS6, GBF1, GCKR, GEMIN7, GEN1, GIGYF1, GIT2, GLDC, GMIP, GMNN, GNB2, GNL3, GNMT, GOLGA3, GPN1, GRAMD1A, GSK3B, GSTA2, GSTM1, GSTM2, GSTM4, GSTM5, HBS1L, HDGFL2, HLA-C, HLA-DMA, HLA-DOB, HLA-DQA2, HLA-DQB1, HLA-DQB2, HLA-DRB1, HLA-F, HLA-G, HMGXB4, HOMER3, HOXB2, HS2ST1, HSD3B7, IFT122, IFT74, IGSF23, IK, IL12RB1, IL32, ILRUN, INSIG2, IRAK1BP1, IRF3, JMJD6, JUP, KAT8, KCNN4, KDSR, KHNYN, KLHDC7A, KLHL27, KPNB1, KRI1, KRTCAP3, L3MBTL3, LASP1, LCA5L, LDAH, LETMD1, LGR4, LIME1, LIPA, LIPC, LMTK3, LNP1, LPA, LPIN3, LRMDA, LRRK2, LTB4R, LTB4R2, LY6G5B, LY6G5C, LZTR1, M6PR, MAMSTR, MANBA, MAP2K6, MAST3, MBD1, MBD4, MCM9, MCRIP2, MDK, MICA, MKRN2, MMAB, MPI, MRPL34, MRPS18B, MSH5, MYRF, MZF1, NAA25, NAGLU, NAP1L4, NBPF1, NCK1, NDUFAF3, NECTIN2, NEK10, NEK8, NF1, NFE2L2, NFE2L3, NFKBIB, NIP7, NOTCH4, NPM2, NRBP1, NRG2, NTN5, NUDCD3, NUGGC, NUP88, NUS1, NYNRIN, OCEL1, OPA3, OS9, P4HTM, PAFAH1B2, PALM3, PAQR9, PARP10, PBX4, PCCB, PCMTD2, PCSK9, PDE4C, PDF, PDHB, PDIK1L, PDPR, PELI3, PELO, PEX6, PFDN1, PGBD1, PHLDA2, PHLPP2, PINLYP, PIP4K2A, PKN3, PLCD4, PLEC, PLOD1, PLPPR2, PLTP, PLVAP, PMPCA, PNP, POC5, POLDIP2, POLK, POM121C, POT1, POU5F1, PPARG, PPCDC, PPP1R18, PPP2R3A, PPP2R5D, PRKAR1A, PRKD2, PRMT6, PROCA1, PRPF6, PRRT1, PRSS36, PSAP, PSEN1, PSMG1, PSORS1C1, PSORS1C2, PSRC1, PXK, QRICH1, RAB2A, RAB34, RAB4B, RABGGTA, RAC1, RASIP1, RBBP8, REXO4, RGS12, RHCE, RHD, RIC1, RMDN1, RNF5, ROBO3, RPP25, RPS6, RPS6KB2, RPS6KL1, RRBP1, RTEL1, RUVBL1, SACK1E, SACK1F, SARS2, SCAMP2, SCAMP5, SEBOX, SEC16A, SERPINE3, SETD1A, SF3B1, SGTA, SH3BGR, SH3TC1, SHARPIN, SHROOM3, SIRT2, SKAP1, SLC11A2, SLC12A8, SLC13A2, SLC16A3, SLC17A3, SLC17A4, SLC22A1, SLC22A3, SLC2A4RG, SLC38A4, SLC39A12, SLC39A8, SLC44A2, SLC68A1, SMYD4, SNX10, SORCS2, SORT1, SOX6, SP1, SP4, SPACA4, SPATA25, SPATA31H1, SPC24, SPDYE1, SPDYE5, SPPL3, SPTLC3, SPTY2D1, SRRM3, SRRT, SSU72, ST13, ST3GAL4, STAT3, STIP1, STX1B, STX4, STXBP4, STYXL1, SUFU, SURF1, SYNJ2BP, SYPL2, TAF13, TAP2, TARBP2, TBC1D10C, TBKBP1, TCF19, TCTN3, TDRD15, TERF2, TFDP2, TGFBI, THBS3, THOP1, TIRAP, TMED4, TMEM116, TMEM163, TMEM233, TMEM50A, TMEM91, TMPRSS5, TMT1A, TNC, TNKS, TOM1L1, TOMM40, TOMM7, TP53INP1, TRDMT1, TRIM10, TRIM15, TRIM2, TRIM38, TRIM39, TRIM4, TRIM47, TRIM5, TRIM63, TRIM8, TSC1, TSEN2, TTC16, TTC39B, TTC9C, TULP2, TYMP, UBA6, UBE2D3, UBE2M, UBXN2B, UGT2B17, ULK3, UQCC1, USP24, USP3, USP37, USP39, VMA12, VMO1, VPS13C, VPS37B, VPS37D, WASHC3, WBP1L, WDR88, WDR91, WDR97, WHRN, WIPI1, XPNPEP3, XRCC1, XRCC3, YIPF2, YJEFN3, ZC3H7B, ZDHHC12, ZFP1, ZFP28, ZFP30, ZFP57, ZFPM1, ZKSCAN1, ZNF112, ZNF14, ZNF229, ZNF23, ZNF233, ZNF250, ZNF253, ZNF283, ZNF329, ZNF385C, ZNF404, ZNF433, ZNF441, ZNF468, ZNF470, ZNF554, ZNF567, ZNF575, ZNF584, ZNF609, ZNF646, ZNF682, ZNF689, ZNF707, ZNF71, ZNF76, ZNF793, ZNF80, ZNF835, ZNF875, ZNG1B
Column: NIHMS1624889-supplement-1624889_Supp_Tab1-10.xlsx-S8_MR-JTI-geneid
Caption: number of iGenes, 10,527, was substantially higher with the application of JTI (Fig. 2a, **Supplementary Table 1**)

Genes (560): ABCB1, ABCC4, ABCF1, ABHD12, ABHD8, ABO, ABT1, ACP6, ADCY4, ADGRL2, ADH1B, ADHFE1, ADPRH, ADTRP, AGER, AGPAT1, AHNAK, ALDH16A1, ALDH18A1, ALDH1A2, ALDH6A1, ALLC, AMIGO1, ANGPTL3, ANO7, AP1G1, APBB1IP, APOC2, APOE, ARFRP1, ARHGAP1, ARHGAP10, ARID1A, ASAP3, ASB4, ATG4C, ATP13A1, ATP1B2, ATP5MC1, ATXN7L2, BBOF1, BCAM, BCL2L12, BEST1, BLOC1S2, BMPR2, BRI3, BRWD1, BTBD19, BTN2A2, BUD13, BUD31, C10orf88, C11orf68, C12orf43, C1orf115, C2CD4A, C3orf38, C4A, C6orf163, CACNB2, CALD1, CALM3, CAMK2N2, CAMTA1, CARF, CARM1, CCAR1, CCDC157, CCDC92, CCER2, CCNJ, CCNT2, CD164, CD40, CDC37L1, CDKN2D, CEACAM19, CEACAM20, CELSR2, CERT1, CETP, CFDP1, CHAF1A, CLDN15, CLDN23, CLEC1A, CLIC1, CLPS, CMSS1, CMTM6, CNIH4, CNPY3, CNPY4, COLEC11, COMMD7, COMTD1, COQ8A, COX11, COX16, CPLANE2, CPN1, CPNE1, CPNE3, CRACR2B, CSGALNACT1, CSNK1G3, CSTA, CTDNEP1, CTSF, CTSH, CWF19L1, CYB561D1, CYB561D2, CYB5R5, CYP2A6, CYP2B6, CYP4F12, DAGLB, DALRD3, DBP, DCPS, DDR1, DDX39B, DDX56, DHX37, DIDO1, DMAC2, DMTN, DMWD, DNAH11, DNM2, DOK7, DOP1B, DPP3, DSE, DUSP14, EDEM3, EFCAB13, EFEMP2, EHMT2, EIF1AD, EIF2B2, ELOC, EMILIN3, ENG, ENTR1, EPHA2, ERCC1, ERCC2, EVI2A, EVI5, FAAP20, FADS1, FADS3, FAM117B, FAM131A, FAM135A, FAM186A, FAM20A, FAM76A, FBF1, FBRSL1, FCGR2B, FCGRT, FES, FGF17, FHIP2B, FKRP, FLOT1, FMO2, FOXA3, FOXD4L1, FOXN4, FRK, FSD1, FURIN, GAB2, GALK1, GAS6, GBF1, GCKR, GEMIN7, GEN1, GIGYF1, GIT2, GLDC, GMIP, GMNN, GNB2, GNL3, GNMT, GOLGA3, GPN1, GRAMD1A, GSK3B, GSTA2, GSTM1, GSTM2, GSTM4, GSTM5, HBS1L, HDGFL2, HLA-C, HLA-DMA, HLA-DOB, HLA-DQA2, HLA-DQB1, HLA-DQB2, HLA-DRB1, HLA-F, HLA-G, HMGXB4, HOMER3, HOXB2, HS2ST1, HSD3B7, IFT122, IFT74, IGSF23, IK, IL12RB1, IL32, ILRUN, INSIG2, IRAK1BP1, IRF3, JMJD6, JUP, KAT8, KCNN4, KDSR, KHNYN, KLHDC7A, KLHL27, KPNB1, KRI1, KRTCAP3, L3MBTL3, LASP1, LCA5L, LDAH, LETMD1, LGR4, LIME1, LIPA, LIPC, LMTK3, LNP1, LPA, LPIN3, LRMDA, LRRK2, LTB4R, LTB4R2, LY6G5B, LY6G5C, LZTR1, M6PR, MAMSTR, MANBA, MAP2K6, MAST3, MBD1, MBD4, MCM9, MCRIP2, MDK, MICA, MKRN2, MMAB, MPI, MRPL34, MRPS18B, MSH5, MYRF, MZF1, NAA25, NAGLU, NAP1L4, NBPF1, NCK1, NDUFAF3, NECTIN2, NEK10, NEK8, NF1, NFE2L2, NFE2L3, NFKBIB, NIP7, NOTCH4, NPM2, NRBP1, NRG2, NTN5, NUDCD3, NUGGC, NUP88, NUS1, NYNRIN, OCEL1, OPA3, OS9, P4HTM, PAFAH1B2, PALM3, PAQR9, PARP10, PBX4, PCCB, PCMTD2, PCSK9, PDE4C, PDF, PDHB, PDIK1L, PDPR, PELI3, PELO, PEX6, PFDN1, PGBD1, PHLDA2, PHLPP2, PINLYP, PIP4K2A, PKN3, PLCD4, PLEC, PLOD1, PLPPR2, PLTP, PLVAP, PMPCA, PNP, POC5, POLDIP2, POLK, POLR2J3, POM121C, POT1, POU5F1, PPARG, PPCDC, PPP1R18, PPP2R3A, PPP2R5D, PRKAR1A, PRKD2, PRMT6, PROCA1, PRPF6, PRRT1, PRSS36, PSAP, PSEN1, PSMG1, PSORS1C1, PSORS1C2, PSRC1, PXK, QRICH1, RAB2A, RAB34, RAB4B, RABGGTA, RAC1, RASIP1, RBBP8, REXO4, RGS12, RHCE, RHD, RIC1, RMDN1, RNF5, ROBO3, RPP25, RPS6, RPS6KB2, RPS6KL1, RRBP1, RTEL1, RUVBL1, SACK1E, SACK1F, SARS2, SCAMP2, SCAMP5, SEBOX, SEC16A, SERPINE3, SETD1A, SF3B1, SGTA, SH3BGR, SH3TC1, SHARPIN, SHROOM3, SIRT2, SKAP1, SLC11A2, SLC12A8, SLC13A2, SLC16A3, SLC17A3, SLC17A4, SLC22A1, SLC22A3, SLC2A4RG, SLC38A4, SLC39A12, SLC39A8, SLC44A2, SLC68A1, SMYD4, SNX10, SORCS2, SORT1, SOX6, SP1, SP4, SPACA4, SPATA25, SPATA31H1, SPC24, SPDYE1, SPDYE5, SPPL3, SPTLC3, SPTY2D1, SRRM3, SRRT, SSU72, ST13, ST3GAL4, STAT3, STIP1, STX1B, STX4, STXBP4, STYXL1, SUFU, SURF1, SYNJ2BP, SYPL2, TAF13, TAP2, TARBP2, TBC1D10C, TBKBP1, TCF19, TCTN3, TDRD15, TERF2, TFDP2, TGFBI, THBS3, THOP1, TIRAP, TMED4, TMEM116, TMEM163, TMEM233, TMEM50A, TMEM91, TMPRSS5, TMT1A, TNC, TNKS, TOM1L1, TOMM40, TOMM7, TP53INP1, TRDMT1, TRIM10, TRIM15, TRIM2, TRIM38, TRIM39, TRIM4, TRIM47, TRIM5, TRIM63, TRIM8, TSC1, TSEN2, TTC16, TTC39B, TTC9C, TULP2, TYMP, UBA6, UBE2D3, UBE2M, UBXN2B, UGT2B17, ULK3, UQCC1, USP24, USP3, USP37, USP39, VMA12, VMO1, VPS13C, VPS37B, VPS37D, WASHC3, WBP1L, WDR88, WDR91, WDR97, WHRN, WIPI1, XPNPEP3, XRCC1, XRCC3, YIPF2, YJEFN3, ZC3H7B, ZDHHC12, ZFP1, ZFP28, ZFP30, ZFP57, ZFPM1, ZKSCAN1, ZNF112, ZNF14, ZNF229, ZNF23, ZNF233, ZNF250, ZNF253, ZNF283, ZNF329, ZNF385C, ZNF404, ZNF433, ZNF441, ZNF468, ZNF470, ZNF554, ZNF567, ZNF575, ZNF584, ZNF609, ZNF646, ZNF682, ZNF689, ZNF707, ZNF71, ZNF76, ZNF793, ZNF80, ZNF835, ZNF875, ZNG1B
Column: NIHMS1624889-supplement-1624889_Supp_Tab1-10.xlsx-S8_MR-JTI-genename
Caption: number of iGenes, 10,527, was substantially higher with the application of JTI (Fig. 2a, **Supplementary Table 1**)

Genes (17): ADH1B, ANGPTL3, APOC2, APOE, CETP, FADS1, FADS3, KPNB1, LIPA, LIPC, LPA, LPIN3, PCSK9, PLTP, PPARG, SORT1, TNKS
Column: NIHMS1624889-supplement-1624889_Supp_Tab1-10.xlsx-S8_MR-JTI-map_to_well-known_genes
Caption: number of iGenes, 10,527, was substantially higher with the application of JTI (Fig. 2a, **Supplementary Table 1**)

Paper: PMC7606598
